Paper: PMC7447807
Gene lists read by software from the paper's tables and supplementary files (Rummagene). Names were converted to human gene symbols, whatever the organism studied; row order is not kept.

Column: 41392_2020_278_MOESM1_ESM.docx-0-Unnamed_0
Caption: and a higher TCP1 expression was observed in poorly differentiated liver tumors (Supplementary Fig. **S1a, b**)  Supplementary Materials
Genes (15): PPP1R2 SLC17A5 BEND3 TBC1D19 SNRPG WDR4 YEATS2 PRIM2 WNT7B ZNF248 SLC25A6 ZDHHC20 SENP7 PPIL6 ODF2
